Source: Rummagene, which extracts columns of genes from supplementary tables. Genes are given as human symbols even where the study used another organism, and not in the table's order.

Genes (19): SMAD3, TRIM63, ETS1, OTX2, FOXO1, ZIC1, RFX1, SOX2, FOXO3, CUX2, GMEB1, HIVEP2, ZBTB16, CREM, CITED2, MAZ, NFE2L2, FOXA2, SP1
Column: v1.xml-Table_2-Subgroup

Paper: PMC12757972
